Paper: PMC11968874
Gene lists read by software from the paper's tables and supplementary files (Rummagene). Names were converted to human gene symbols, whatever the organism studied; row order is not kept.

Column: 41598_2025_96210_MOESM1_ESM.pdf-0-PIK3CA
Genes (43): AR, BMP4, BMP7, CAV1, CD274, CDH2, CXCL12, CXCL8, ESR1, EZH2, FGFR1, FN1, FOXM1, FOXQ1, GRHL2, HGF, HMGB1, ID1, JAK2, KRAS, MAPK3, MAPK7, MTA1, MUC1, NANOG, POSTN, POU5F1, PRRX1, PTGS2, PTK2, RELA, RHOA, S100A4, SHH, SOX2, SP1, SRC, TNF, TP63, TWIST2, VEGFA, WWTR1, YAP1

Column: 41598_2025_96210_MOESM1_ESM.pdf-0-RAP1B
Genes (51): A2M, ACLY, ACTN1, ACTN4, AHCY, ANXA7, BSG, C3, CAP1, CCT2, CCT3, CCT8, CDC42, FLNA, FN1, GDI2, GNAS, GNB2, GPI, GSN, H4C11, H4C12, H4C13, H4C14, H4C15, H4C16, H4C2, H4C3, H4C4, H4C5, H4C6, H4C8, H4C9, IQGAP1, ITGB1, KRT10, KRT2, KRT9, LDHA, LGALS3BP, PRDX2, RAB1A, RAB7A, RAC1, RALA, RHOA, TCP1, TFRC, TLN1, UBA1, YWHAG

Column: 41598_2025_96210_MOESM1_ESM.pdf-0-BRCA1
Genes (50): ABCG2, ADAM12, AGR2, AXIN2, AXL, BDNF, BIRC5, CA9, CCL19, CCN1, CCN5, CCNA2, CD24, CD36, CEMIP, EDN1, EFEMP1, ELF5, EPAS1, FERMT2, FGF2, FGFR2, FOXA2, GOLM1, GPC3, HDGF, HOXB7, MMP7, MUC4, NDRG2, PAK1, PEAK1, PGF, RGCC, SATB1, SDC2, SFRP2, SIX1, SOX4, SOX5, SPOCK1, SPP1, TCF21, TCF4, TGFA, TIMP1, TIPE2, TMPRSS4, TPBG, WNT3A

Column: 41598_2025_96210_MOESM1_ESM.pdf-0-GREM1
Genes (50): ACTL6A, ADAM12, AGER, AXL, BIRC5, BRCA1, CCL21, CCN1, CCN5, CCR2, CD24, CLDN1, DDR2, EGR1, EIF5A2, EPAS1, FGF2, FSCN1, FZD7, LEF1, MMP14, MSX2, NDRG1, NDRG2, NES, NLRP3, NRP1, PAK1, PDGFD, PRKCI, ROR2, RUNX2, SDC1, SIX1, SOX4, SOX9, TBL1XR1, TCF3, TGFA, TGFBR2, TGFBR3, TGM2, THBD, TIMP2, TIPE2, TLR4, TNFSF15, TP73, WNT3A, YWHAG

Column: 41598_2025_96210_MOESM1_ESM.pdf-1-TRPS1
Genes (35): ADAM17, AGER, AURKA, BMP2, CCL18, CCL2, CCL20, CCL21, DDR2, EPCAM, ESRP1, EZR, GREM1, HDAC1, IL17A, ITGB1, JUN, KDM1A, LCN2, LEF1, LGALS1, LOX, LOXL2, MCAM, NTRK2, NUMB, PAX2, PPARG, ROCK1, STK11, TBXT, TCF3, TLR4, WNT1, YBX1

Column: 41598_2025_96210_MOESM1_ESM.pdf-1-RAN
Genes (51): ACTR3, ANXA11, ANXA4, APOE, ARF1, CAND1, CAPZA1, CCT4, CCT5, CCT6A, CCT7, CLU, CNP, EEF1G, EHD1, EHD4, EIF4A1, FLNB, FLOT2, GNA13, GNAI3, HLA-A, HSP90B1, HSPA1A, HSPA4, HSPA5, HSPB1, KPNB1, MFGE8, PEBP1, PGAM1, PGD, PRDX6, PSMA7, PTGFRN, RAB14, RAB35, RAB8A, RAP1A, RPS3, RPSA, SLC1A5, STOM, TAGLN2, THBS1, TUBA4A, TUBB4B, VAT1, VCL, WDR1, YWHAH

Column: 41598_2025_96210_MOESM1_ESM.pdf-1-CEACAM1
Genes (50): ABCC3, AQP5, BOP1, CCND2, CDKN2A, CEACAM6, CEBPA, CFTR, CIP2A, CLDN4, CRIM1, CRYAB, CXCL14, CXCR2, DAB2IP, E2F1, EGFL7, EPB41L3, EPHB2, ERG, ETV4, GAB2, GKN2, GLIPR2, HBEGF, HMGB3, HS6ST2, IL23A, ISG15, ITGA2, ITGB4, KAT2B, KL, MARVELD3, MDK, MGAT3, MMP1, PFN2, PTHLH, PTX3, QKI, SCEL, SEMA3E, SOCS3, TACC3, TIMELESS, TNFSF12, UHRF1, WASF3, ZFYVE9

Column: 41598_2025_96210_MOESM1_ESM.pdf-1-SPRR2A
Genes (51): ABCG2, ACTA2, AXIN2, BDNF, BMP6, CA9, CCNA2, CD36, CEMIP, CIP2A, CXCL5, DKK1, EDN1, EFEMP1, ELF5, FERMT2, FOXA2, FOXO4, HAS2, HAVCR2, HDGF, HOXB7, HSPB1, JAG1, KLK6, MAP3K3, PARP1, PEAK1, PGF, PTHLH, RGCC, SALL4, SDC2, SFRP2, SIM2, SKP2, SOX5, SPHK1, SPOCK1, SPP1, SPRY2, STAT5A, STC2, TCF21, TGFB1I1, TMPRSS4, TPBG, TRIM28, TUFT1, TXNIP, YWHAZ

Column: 41598_2025_96210_MOESM1_ESM.pdf-2-IL1B
Genes (47): AXL, BCL2L1, BRCA1, CLDN1, DCLK1, EGR1, EIF5A2, ERBB2, FBXW7, FOXA1, FOXC2, FSCN1, HNF4A, HSF1, IGF1, IGF1R, KLF8, MMP14, MRTFA, MSX2, NDRG2, NES, NOTCH2, NUAK1, OSM, OVOL2, PAK1, PARD3, PRKCI, ROR2, RUNX2, SATB1, SDC1, SIX1, SOX4, SOX9, SPARC, SRF, STIM1, TET1, TGFB3, TGFBR2, TGFBR3, TGM2, THBD, TP73, TRIM33

Column: 41598_2025_96210_MOESM1_ESM.pdf-2-HBB
Genes (51): ACTR2, ADAM10, ARHGDIA, ARPC4, ATP1B3, CAPZB, CD44, CD59, CPNE3, DYNC1H1, G6PD, GSTP1, HBA1, HSPA1B, IGSF8, IST1, ITGA6, ITGAV, LAMP1, LCP1, MYL6, MYO1C, P4HB, PAICS, PARK7, PHGDH, PPP2R1A, PSMA6, PSMD2, RAB11B, RAB1B, RAB2A, RAB5B, RAB8B, RAP2B, RDX, RPL7, RPLP0, RPS18, RPS2, RPS3A, RPS6, RPS8, SLC2A1, SNAP23, TKT, TUBA1A, TUBA1B, TXN, VIM, VPS35

Column: 41598_2025_96210_MOESM1_ESM.pdf-2-MICALL2
Genes (50): ABCB1, ACKR4, ACTG2, ANGPTL4, ARRB1, C5AR1, CX3CL1, EPB41L5, FERMT1, GIPC2, GMNN, LGR4, MITF, MMP11, MMP13, MMP19, MYBL2, NME1, NOTCH4, NTN4, PCDH9, PDGFB, PHLDA2, PIK3R1, PLA2G4A, PLAC8, PRKCE, PRKCQ, PRRX2, RBP2, RDX, ROR1, ROS1, S100A2, S100P, SFTPC, SLC2A1, SLIT3, SMAD9, SOX17, ST14, TBX2, TBX3, TIMP3, TNS1, TNXB, TYMS, WNT11, ZFP36, ZNF217

Column: 41598_2025_96210_MOESM1_ESM.pdf-2-IL17RD
Genes (50): ANG, AQP3, AQP5, BOP1, CEACAM6, CFTR, CLU, CRIM1, CXCR2, DLX4, E2F1, EGFL7, EPB41L3, EPHB2, ERG, ETV4, FAM3C, GJB1, GKN2, GLIPR2, HBEGF, HDAC2, HES1, HIC1, HMGB3, HOXA10, HRAS, IL11, IL23A, ITGA2, ITGA3, ITGB4, JARID2, KIT, LGALS3, MACC1, MDK, MGAT3, MMP1, MMP3, NFKBIA, PFN2, PRMT1, SLC39A6, TACC3, TET3, TNC, TRIM16, UHRF1, WASF3

Column: 41598_2025_96210_MOESM1_ESM.pdf-3-MIR30C1
Genes (41): ACTL6A, ADAM12, AGR2, AKT2, ALK, ANXA2, BIRC5, CCN1, CCN5, CD24, CDKN1B, CTBP1, CTNND1, CUL4A, CUX1, DAB2, DNMT1, EPAS1, FGF2, FGFR2, FLOT2, FOSL1, FOXC1, FOXO3, FZD7, GATA3, GDF15, HOXA13, HSPA5, L1CAM, LEP, MAPK14, NDRG1, NLRP3, NRP1, PDCD4, RHOC, TM4SF5, TNFSF15, TP53INP1, WNT3A

Column: 41598_2025_96210_MOESM1_ESM.pdf-3-XRCC5
Genes (51): ACTBL2, ACTC1, ACTG1, ACTR1A, AHNAK, ALDOC, ARPC2, ATP5F1B, ATP6V1A, BASP1, BROX, CALR, CLIC4, CTNNB1, DIP2B, GANAB, GNAQ, HBA2, HNRNPK, HSPD1, IDH1, JUP, MARCKS, MDH1, MTHFD1, NRAS, PCBP1, PDCD6, PDIA3, PPIB, PSMA1, PSMA2, PSMA3, PSMA4, PSMA5, PSMB1, RAB5A, RNH1, RPL12, RPL18, RPL4, RPL6, RPL7A, RPS16, RPS4X, RUVBL1, SPTAN1, STIP1, TALDO1, TPM3, VTN

Column: 41598_2025_96210_MOESM1_ESM.pdf-3-MIR23B
Genes (51): AGTR1, ALDH1A1, APBB1, AQP9, CAVIN1, CTHRC1, DAPK1, DKK3, DNMT3B, ECT2, EFNB2, EGLN3, EHD2, EMP3, ENG, ENO1, EPHB3, ETS1, ETV1, FBLN1, FBP1, FHL1, FHL2, GAPDH, GATA6, GJB2, GPI, ID2, IDH2, IGFBP3, JAK3, KCNN4, KDR, KLF6, KRT18, KRT19, KRT8, LIF, LMNB1, LYPD3, MSI2, NEDD4L, NR4A1, NR5A2, PEBP4, PEG10, RPL22L1, SCUBE3, SPDEF, VCAN, VSIG4

Column: 41598_2025_96210_MOESM1_ESM.pdf-3-CDKN2A
Genes (50): ACTG2, ARHGEF2, C5AR1, CBR1, CD14, CD151, CDKL2, CXCL14, DDR1, FOXN1, GAB2, GEMIN2, HS6ST2, KAT2B, KL, KLF5, LRRFIP1, MARVELD3, NHERF1, NR2F2, PHLDA2, QKI, SCEL, SCIN, SEMA3E, SFTPC, SIAH2, SLC2A1, SLIT3, SOCS3, SOX17, ST14, STK33, TBX2, TBX3, TIMELESS, TIMP3, TJP1, TLN1, TNFSF12, TNS1, TNXB, TXN, TYMS, UCHL3, VANGL1, VSNL1, WNT5B, ZFP36, ZNF217

Column: 41598_2025_96210_MOESM1_ESM.pdf-4-PDGFD
Genes (43): ATM, BCL2, BDNF, BSG, CCL5, CCR2, CEMIP, CXCL5, GOLM1, MAPK8, MMP7, MUC4, NODAL, NR2C2, PAWR, PGF, PIN1, PRKCA, PTPN11, RB1, SALL4, SEMA4C, SERPINF1, SFRP2, SKIL, SMURF2, SPP1, SPRR2A, TBL1XR1, TCF4, TERT, TGFA, TGFBR1, TIMP2, TIPE2, TMPRSS4, TUG1, VASH2, VDR, WT1, XBP1, YWHAG, YY1

Column: 41598_2025_96210_MOESM1_ESM.pdf-4-PSMB6
Genes (50): AARS1, AGRN, APOA1, ARF6, ATIC, ATP1B1, B2M, CANX, CBR1, CD82, CHMP4B, CNDP2, CYFIP1, DARS1, DNAJA1, EPRS1, GNA11, ICAM1, ITIH2, KRT14, MIF, MVP, NAPA, NME1, NPM1, PLEC, PLXNB2, PPP1CA, PRDX5, PSMB3, PSMC2, PSMD11, PYGB, RACK1, RALB, RHOG, RPL13, RPL15, RPS27A, S100A11, SEPTIN3, SLC44A2, SRI, TARS1, TOLLIP, TUBA1C, TUBB3, UGP2, WARS1, XRCC6

Column: 41598_2025_96210_MOESM1_ESM.pdf-4-PKP3
Genes (11): CDH13, CDH5, CEACAM5, CXCL13, FBLN5, KDM5B, MTHFD2, PDPN, POPDC1, PPARGC1A, TRAP1

Column: 41598_2025_96210_MOESM1_ESM.pdf-4-CX3CL1
Genes (50): ABCB1, ACKR4, ARRB1, ASCL2, CXCL16, EPB41L5, FERMT1, GIPC2, GMNN, KDR, KMT5A, KRT17, KRT19, KRT7, LAMC2, LGR4, LMNB1, MITF, MMP11, MMP13, MMP19, MYBL2, NFIC, NME1, NOTCH3, NOTCH4, NTN4, PAG1, PCDH9, PDE4A, PDGFB, PLAC8, POMC, PRKCE, PRKCQ, PRRX2, PTPRZ1, RBP2, RGS3, RHOB, ROR1, RORC, ROS1, S100A2, S100A9, S100P, SENP2, SERPINB4, SMAD9, STK26

Column: 41598_2025_96210_MOESM1_ESM.pdf-5-FOXO4
Genes (36): ADAM10, CRKL, CTSL, DKK1, DLX2, EDN1, EFEMP1, ELF5, EPHA2, F2R, FERMT2, FOXA2, FOXO1, GPC3, HAS2, HDGF, HMOX1, HOXB7, HSPA4, HSPB1, IGFBP7, ITGA5, JAG1, JUNB, MAP3K3, MAP3K4, MDM2, NAMPT, PARP1, RGCC, SENP1, SPRY2, TRIM28, TXNIP, USP22, VWCE

Column: 41598_2025_96210_MOESM1_ESM.pdf-5-PSMC3
Genes (50): ARPC3, ATP5F1A, CALM1, CAPN1, CAPZA2, CPNE1, CSE1L, CTNNA1, CTSD, DHX9, DPYSL2, EEF1A2, EEF1D, F11R, GDI1, GSTO1, HSPG2, ITGA2, ITGA3, LAMC1, LAP3, LYN, MARCKSL1, MYOF, NPEPPS, NUCLEOLIN, PABPC1, PSMD13, PSMD6, RAB13, RAC2, RPL11, RPL14, RPL5, RPS13, RPS9, RRAS, RRAS2, SLC44A1, SND1, SPTBN1, ST13, STX4, TF, TPM1, TPM4, TUBB2A, TUBB6, UBE2N, VPS28

Column: 41598_2025_96210_MOESM1_ESM.pdf-5-JAG2
Genes (51): AGTR1, ANPEP, APBB1, AQP9, CAVIN1, CERS6, ECT2, EDNRA, EHD2, EIF4G1, EIF5A, EMP3, ENG, ENO1, EPHB3, ETS1, ETV1, F2RL2, FAS, FBP1, FBXO45, FHL1, FHL2, FHOD1, FLT1, GAPDH, GATA6, GJB2, GLRX, GPI, HIP1, HOXD9, HPGD, ID2, IDH2, IGFBP3, IL6R, IRF6, IRF8, ITGA6, ITGB6, LAMA1, LYPD3, NEDD4L, NR4A1, NR5A2, OLA1, PLXND1, RPL22L1, SCRIB, SCUBE3

Column: 41598_2025_96210_MOESM1_ESM.pdf-7-CEBPA
Genes (50): CEMIP, CFTR, CIP2A, CLDN4, CRIM1, CRYAB, CTHRC1, CX3CL1, CXCL12, CXCL13, CXCL14, CXCR2, DAB2IP, DAPK1, DDR2, DKK3, DNMT3B, E2F1, ECT2, EDN1, EFEMP1, EFNB2, EGF, EGFL7, EGLN3, EGR1, EHD2, ELF5, EMP3, ENG, ENO1, EPAS1, EPB41L3, EPB41L5, EPCAM, EPHB2, EPHB3, ERG, ESRP1, ETS1, ETV1, ETV4, EZH2, FBLN1, FBLN5, FBP1, FERMT1, FERMT2, FGF2, FGFR2

Column: 41598_2025_96210_MOESM1_ESM.pdf-11-UHRF1
Genes (12): VCAN, VIM, VSIG4, WASF3, WNT11, WNT3A, WWTR1, ZEB1, ZEB2, ZFP36, ZFYVE9, ZNF217

Column: 41598_2025_96210_MOESM1_ESM.pdf-13-CD151
Genes (51): CD24, CD36, CDH1, CDH5, CDKL2, CDKN2A, CEACAM6, CEMIP, CERS6, CFTR, CIP2A, CKS2, CLDN1, CLU, COL8A1, CRIM1, CSF2, CTHRC1, CX3CL1, CXCL12, CXCL13, CXCL14, CXCL16, CXCL5, CXCR2, DAPK1, DDR1, DDR2, DKK1, DLX4, DNMT3B, E2F1, ECT2, EDN1, EDNRA, EFEMP1, EGFL7, EGLN3, EGR1, EHD1, EHD2, EIF4G1, EIF5A, EIF5A2, ELF5, EMP3, ENG, ENO1, EPAS1, EPB41L3, EPB41L5

Column: 41598_2025_96210_MOESM1_ESM.pdf-14-EPHB2
Genes (51): EPHB3, ERG, ESR1, ESRP1, ETS1, ETV1, ETV4, EZH2, F2RL2, FAM3C, FAS, FBLN5, FBP1, FBXO45, FERMT1, FERMT2, FGF2, FHL1, FHL2, FHOD1, FLT1, FN1, FOXA2, FOXM1, FOXN1, FOXO4, FOXQ1, FRAT1, FSCN1, FST, FZD7, GAB2, GAPDH, GATA6, GEMIN2, GIPC2, GJB1, GJB2, GKN2, GLIPR2, GLRX, GMNN, GPI, GREM1, GRHL2, HAS2, HAVCR2, HBEGF, HDAC1, HDAC2, HDGF

Column: 41598_2025_96210_MOESM1_ESM.pdf-15-HES1
Genes (51): HGF, HIC1, HIF1A, HIP1, HMGA2, HMGB3, HOXA10, HOXB7, HOXD9, HPGD, HRAS, HS6ST2, HSPB1, ID2, IDH2, IGFBP3, IL11, IL17RD, IL23A, IL6, IL6R, IRF6, IRF8, ITGA2, ITGA3, ITGA6, ITGB4, ITGB6, JAG1, JAG2, JAK2, JARID2, JUN, KAT2B, KDM5B, KDR, KIT, KL, KLF4, KLF5, KLF6, KLK6, KMT5A, KRT17, KRT19, KRT7, LAMA1, LAMC2, LEF1, LGALS3, LGR4

Column: 41598_2025_96210_MOESM1_ESM.pdf-16-LINC00261
Genes (45): LMNB1, LOXL2, LRG1, LRRFIP1, LYPD3, MACC1, MAD2L2, MAP3K3, MARVELD3, MDK, MGAT3, MGLL, MITF, MMP1, MMP11, MMP13, MMP14, MMP19, MMP3, MMP9, MSI2, MSLN, MSX2, MTHFD2, MUC1, MYBL2, NDRG1, NDRG2, NEDD4L, NES, NFIC, NFKBIA, NLRP3, NME1, NOTCH3, NOTCH4, NR2F2, NR4A1, NR5A2, NRP1, NTN4, NTRK2, OCLN, OLA1, PAG1

Column: 41598_2025_96210_MOESM1_ESM.pdf-17-PAK1
Genes (51): PARP1, PCDH9, PDE4A, PDGFB, PDGFD, PEAK1, PEBP4, PFN2, PGF, PHLDA2, PKP3, PLAC8, PLXND1, POMC, POSTN, PPARG, PPARGC1A, PRKCE, PRKCI, PRKCQ, PRMT1, PRRX2, PTGS2, PTHLH, PTPRZ1, QKI, RASSF1, RBP2, RGCC, RGS3, RHOB, ROR1, ROR2, RORC, ROS1, RPL22L1, RUNX2, S100A2, S100A4, S100A9, S100P, SALL4, SCEL, SCIN, SCRIB, SCUBE3, SDC1, SDC2, SEMA3E, SENP2, SERPINB4

Column: 41598_2025_96210_MOESM1_ESM.pdf-18-SFRP2
Genes (51): NHERF1, SFTPC, SIAH2, SIM2, SIX1, SKP2, SLC2A1, SLC39A6, SLIT3, SMAD7, SMAD9, SNAI2, SOCS3, SOX17, SOX2, SOX4, SOX5, SOX9, SPHK1, SPOCK1, SPP1, SPRR2A, SPRY1, SPRY2, ST14, STAT5A, STC2, STK26, STK33, TACC3, TBL1XR1, TBX2, TBX3, TCF21, TCF3, TET3, TGFA, TGFB1I1, TGFB2, TGFBR2, TGFBR3, TGM2, THBD, TIMELESS, TIMP2, TIMP3, TJP1, TLN1, TLR4, TMPRSS4, TNC

Column: 41598_2025_96210_MOESM1_ESM.pdf-19-TNFAIP8L2
Genes (32): TNFSF12, TNFSF15, TNS1, TNXB, TP63, TP73, TPBG, TRAP1, TRIM16, TRIM28, TRPS1, TUFT1, TWIST1, TXN, TXNIP, TYMS, UCHL3, UHRF1, VANGL1, VIM, VSIG4, VSNL1, WASF3, WNT3A, WNT5A, WNT5B, YWHAG, YWHAZ, ZEB1, ZEB2, ZFP36, ZNF217

Column: 41598_2025_96210_MOESM1_ESM.pdf-23-EIF4G1
Genes (24): CBR1, CD36, EHD2, EPHB2, FAM3C, FBLN1, GLIPR2, GPI, IDH2, ITGA6, KRT17, LMNB1, NHERF1, OCLN, OLA1, PFN2, PKP3, PLXND1, RDX, ST14, TLN1, TPBG, TRAP1, UCHL3
